Gene lists read by software from the paper's tables and supplementary files (Rummagene). Names were converted to human gene symbols, whatever the organism studied; row order is not kept.

Genes (29): PIGR, LTF, CXCL8, H2AJ, LCN2, S100A9, CXCL1, ATP5F1B, B2M, SLPI, CXCL6, PI3, HMGB1, CCL20, SERPINA1, HMGN2, S100A8, CXCL2, SCGB2A1, CLU, BST2, GAPDH, ZG16B, ISG20, S100A7, CXCL3, CXCL13, DEFB1, AZGP1
Column: 41540_2024_Article_359.nxml-Table_1-Candidate_peptides

Genes (14): SNCA, BPI, ATP5F1B, SLPI, ADM, APP, CSN2, DEFB1, B2M, FAU, AZU1, ANG, DEFB105B, SERPINA1
Column: 41540_2024_359_MOESM2_ESM.pdf-0-Gene

Genes (20): DEFB118, DEFB104A, DEFB103A, DEFB115, DEFB105A, DEFB110, DEFB113, DEFB108B, DEFB106A, DEFB112, DEFB125, DEFB114, DEFB127, DEFB119, DEFB109B, DEFB107A, DEFB126, DEFB128, DEFB130A, DEFB4A
Column: 41540_2024_359_MOESM2_ESM.pdf-1-Unnamed_1

Genes (17): DEFB131A, PRG2, BPIFA2, BPIFB3, DEFB132, DEFB136, BPIFB4, DEFB135, DEFB124, DEFB121, BPIFA1, DEFB134, DEFB129, DEFB123, DEFB128, BST2, CALCA
Column: 41540_2024_359_MOESM2_ESM.pdf-2-DEFB116

Genes (18): CCL25, CCL17, CCL18, CCL13, CCL1, CCL28, CCL19, CTSG, CCL20, CXCL10, CCL22, CCL21, CLU, CCL4, CCL27, CCL8, CHGA, CCL24
Column: 41540_2024_359_MOESM2_ESM.pdf-3-CAMP

Genes (18): DEFA3, CXCL2, CXCL9, CXCL13, DEFA5, CST1, APOBEC3G, CXCL3, DMBT1, DEFA6, CST2, CST5, CST11, CST4, PI3, DCD, CXCL14, CXCL6
Column: 41540_2024_359_MOESM2_ESM.pdf-4-CXCL11

Genes (15): LACRT, FLG2, CCL11, FURIN, HP, HAMP, FGA, SERPIND1, GNLY, GBP2, GBP1, LGALS3, GAPDH, CXCL1, GALP
Column: 41540_2024_359_MOESM2_ESM.pdf-5-RNASE3

Genes (15): IAPP, CXCL8, HRG, MX1, IFNL3, ISG20, IL26, IFIH1, IFNA2, HTN3, HTN1, KLK5, HRNR, H2AJ, HAMP
Column: 41540_2024_359_MOESM2_ESM.pdf-6-Unnamed_3

Genes (10): XCL1, LCN1, LEAP2, KNG1, MUC7, NPPB, LYZ, POMC, SCGB2A1, LTF
Column: 41540_2024_359_MOESM2_ESM.pdf-7-KRT6C

Genes (15): NTS, PLA2G2A, PIGR, PRF1, PF4, DEFA1, PPBP, LCN2, HMGN2, DEFA4, PGLYRP4, VGF, DEFA3, PGLYRP3, PYY
Column: 41540_2024_359_MOESM2_ESM.pdf-8-NPY

Genes (14): REG3A, ROMO1, S100A8, S100A7, IQGAP2, RETN, S100A9, TAC1, RARRES2, S100A12, F2, GPR15LG, DLC1, TOR2A
Column: 41540_2024_359_MOESM2_ESM.pdf-9-PRR4

Genes (15): ZG16B, SPAG11B, SPINK9, TSLP, RNASE7, DCD, SCGB1D1, VIP, CXCL12, SEMG1, SEMG2, WFDC12, RNASE6, AZGP1, SP1
Column: 41540_2024_359_MOESM2_ESM.pdf-10-RNASE8

Genes (10): BTG2, S100A9, LTF, S100A8, KRT6A, PIP, SCGB2A1, SCGB1D2, SCGB2A2, CLU
Column: 41540_2024_359_MOESM2_ESM.pdf-11-Gene1

Genes (16): TRPS1, CRABP2, NME2, DEFB1, BCAM, PIP, MT-ATP8, S100A1, PYDC1, MLPH, MAOB, SHISA2, SCGB1D2, SCGB2A2, CRIP1, CLU
Column: 41540_2024_359_MOESM2_ESM.pdf-11-Gene2

Genes (30): CALML5, SCGB2A1, SPRR1B, CLU, AKR1C2, S100P, CLDN3, HLA-A, S100A7, IFI6, SLPI, FOSB, S100A14, NUCB2, TACSTD2, PCSK1, SERPINB3, CRABP2, FABP5, S100A7A, S100A12, KRT6A, PPP1R1B, S100A8, S100A9, CRISP3, PDZK1IP1, PHGR1, SERPINB4, B2M
Column: 41540_2024_359_MOESM2_ESM.pdf-12-SCGB2A1

Genes (29): HLA-E, SAA1, SPRR3, RAET1G, HLA-A, S100A4, CYBA, RARRES1, PSMB9, HLA-B, TAP1, SLAMF9, HLA-DQB1, KRT17, HLA-DPB1, S100A2, CSTB, S100A6, HLA-DPA1, S100A7, HLA-DQA2, LEMD1, B2M, HLA-DMA, C6orf15, LY6D, CD74, TREM1, HLA-DRA
Column: 41540_2024_359_MOESM2_ESM.pdf-13-S100A7

Genes (25): CAV1, HLA-DMB, B2M, HLA-DRB5, CAVIN1, PRSS21, SDHD, PTPRZ1, FAM3C, KLK6, C1S, HLA-F, CTSC, FSCN1, COL8A1, SAA2, ARPC1B, NDUFC2, HLA-DQA1, PLCXD3, ECRG4, CALB2, MIA, HLA-DRB1, MSLN
Column: 41540_2024_359_MOESM2_ESM.pdf-14-IFI27

Paper: PMC11001976
